Paper: PMC3757044
Gene lists read by software from the paper's tables and supplementary files (Rummagene). Names were converted to human gene symbols, whatever the organism studied; row order is not kept.

Column: pgen.1003727.pdf-0-Human_Gene
Genes (17): APAF1 BRAF CCND2 HOXB9 HOXC4 LIMK1 MBNL1 PCDHGC5 PLXNA1 PPP1R3C PTCH2 SMAP1 STK17B TMEFF2 TNNT1 TRAM2 VEGFA
